Paper: PMC4200871
Source: Rummagene, which extracts columns of genes from supplementary tables. Genes are given as human symbols even where the study used another organism, and not in the table's order.

Column: ijms-15-15791.pdf-0-Sequence; ijms-15-15791.nxml--Sequence
Caption: well as control genes encoding GAPDH and β-actin, using the specific primers listed in **Table 1**  Primers used for Quantitative Real-Time Polymerase Chain Reaction (qRT-PCR)L1-5' [24]L1-3' [24]SPARCFN1p21FOSbcl-xLNCL18SrRNAGAPDHβ-actin
Genes (6): SPARC, FN1, FOS, GAPDH, TCEAL1, NUCLEOLIN
